Paper: PMC1609175
Gene lists read by software from the paper's tables and supplementary files (Rummagene). Names were converted to human gene symbols, whatever the organism studied; row order is not kept.

Column: 1471-2199-7-33.nxml--Gene_symbol; 1471-2199-7-33.nxml--Gene
Caption: from 'off the shelf' for a total of 7 control genes – see table **2**  Sequence information for primers and probes usedACTBAHSPB2MHBG2GAPDHHBS1LHPRT1SDHA
Genes (8): SDHA HBS1L HPRT1 GAPDH AHSP ACTB B2M HBG2
